Paper: PMC9427290
Gene lists read by software from the paper's tables and supplementary files (Rummagene). Names were converted to human gene symbols, whatever the organism studied; row order is not kept.

Column: JIR2022-8785567.nxml--Gene_symbol
Caption: cyber-green-based real-time PCR. The primers for genes used in the study are listed in **Table 1**  Primer sequence for genes of interestPDZK1METIL6RFGFR3BCL2L1RAF1ITGA6ALDH3A2ADH5ADH1BALDH1B1HACD2FASNHSD17B8HACD3
Genes (15): ADH1B, ADH5, ALDH1B1, ALDH3A2, BCL2L1, FASN, FGFR3, HACD2, HACD3, HSD17B8, IL6R, ITGA6, MET, PDZK1, RAF1
